Paper: PMC7874453
Gene lists read by software from the paper's tables and supplementary files (Rummagene). Names were converted to human gene symbols, whatever the organism studied; row order is not kept.

Column: 13195_2021_782_MOESM6_ESM.docx-0-Gene; 13195_2021_782_MOESM6_ESM.docx-1-Gene
Caption: unlikely to introduce marked weak instrument bias into the MR analyses (see Additional file **6**)  Additional file 6. SNPs that fulfilled our selection criteria to be used as proxies for the effects for AHM classes
Genes (9): ADORA1, CACNA1C, CACNA1D, CACNB2, KCNH2, PDE1A, PPARG, SCNN1D, SLC12A2
